Paper: PMC5811530
Source: Rummagene, which extracts columns of genes from supplementary tables. Genes are given as human symbols even where the study used another organism, and not in the table's order.

Column: 41408_2018_53_MOESM2_ESM.docx-0-Gene_Name
Caption: two groups that appeared to be gradually modulated in the four quartiles (Supplementary Table **S1**)  Supplementary Table S1
Genes (183): OCLN GNAL MAN1A1 C10orf88 NOS1AP PLAGL1 MED22 DNAJC16 CAPN5 ZNF460 CBFA2T2 STAT3 SOCS3 ARL4C TADA2A CBX5 ANAPC4 STAP1 BCL2L10 HELQ NARS2 ROBO3 PLCL2 SFMBT2 S100A10 BACE2 CCR2 PELI2 TLDC2 NARF SLC44A2 UCHL1 PARP15 FAM111A GIN1 DEPP1 MAL FAM13A AFG2A CTNS GOSR2 RBBP4 RESF1 JPH1 PPM1K LRIG1 YBX3 BACH2 UFSP2 BOC BICD1 ABCG2 DHTKD1 APOBEC3G SBNO2 ATP10D LRMDA ZNF248 NUP160 WDR64 MARK1 DOCK11 METTL14 PNP MAP1B CYTH3 PDP2 SLX4IP GALNT3 BBS7 EDRF1 RAP2B PLCG2 SH3GL1 KDM5B INTS4 RIOK3 DIPK1A TAP1 PDK1 PALB2 TNFRSF11A HSD3B7 TMCO4 SVIL PRDX1 FRRS1 KDM8 FBXO16 RHOU GEM PYGB SCN9A STX17 SLC7A1 CHST15 TMEM80 MGA SH3RF1 CHMP5 SLCO3A1 PTPRJ WARS1 LDHA PARP2 BMP8B ING4 STING1 PTPN1 CCDC191 CDYL2 ZNF697 PELI1 DOCK8 ZNF281 CKLF MYO1E SESTD1 SYT3 KLF13 CCND2 NAGK CDC42SE1 GRIN2B DDX60 MUC1 RNF130 ZBTB43 TRANK1 S1PR4 ARMH3 NCAM1 C1orf21 SOX4 FGD4 LARP7 ASB7 DDX60L EPS8 BKGD CD28 ITGB3BP TPBG WSCD1 SHLD1 NHLRC2 ANKRD18A KIAA0319L FAM78B AHR GPRC5D MAGI1 HK1 TPCN1 ZNF503 ATM MFSD8 TXLNB SEC23B SLC39A10 SSBP4 SGK1 CAPN2 HEATR5A ATG4C NKD2 PVR ELOVL4 TSPAN7 GADD45B SLAMF1 PLEKHO2 JHY TPPP ZMYM1 YAE1 AMN1 PPM1H EFCAB7 ATP13A3 CD48 SHB THAP9

Column: 41408_2018_53_MOESM2_ESM.docx-0-Gene_Name_1
Caption: two groups that appeared to be gradually modulated in the four quartiles (Supplementary Table **S1**)  Supplementary Table S1
Genes (178): ZBTB40 TBC1D5 EPB41 EEA1 COG5 CDK10 ZDHHC14 MAGOHB PRKACB MYEOV IFT46 STAM2 CYB5B MCM8 DDX17 SSBP2 MAML2 MMACHC CCR1 FTO BET1 STXBP4 DCLRE1C ZNF215 RBM4B PLXNB2 ZNF33A TBCK CASP8AP2 MTRF1 NCOR2 ARL1 UNC50 CEP290 OGG1 SEC14L1 AACS LIAS NIF3L1 PRMT9 FRYL PSME3IP1 NSUN6 TTC9C WFS1 BTRC TFB1M FMNL2 UTP20 GMPPA TBCD ZNF589 RAD51B ADGRG5 PARM1 MLH1 CHM SPG11 SPG7 COL24A1 THAP6 DEPDC5 TRNT1 ANKFY1 ZFP90 DENND2D PPIL3 USO1 TOE1 GNPTAB MLYCD GPRIN3 DCLRE1A METTL3 TUBD1 MOB3A PSMA3 DENND6B BTN3A1 AP3M1 MAPDA CEP104 PGD PRDM5 TLR10 COG4 UBE2O SRBD1 TMCC1 RHBDF2 HSH2D HP1BP3 GPR174 PEF1 KIAA0586 INTS2 MOSPD2 H4C13 TANGO6 SEC31A FBXO8 TRMT1L CBY1 XPNPEP3 NUP62CL SMYD4 PRIMPOL ACTR8 ATP8A1 SMARCAD1 ACADM WDR89 ZNF860 CARF EIPR1 H3C11 KMO TRAPPC11 ATG10 PPIL2 MTFR1 TRIM66 PLAC8 STARD13 STAU2 NFYC E2F7 METTL4 CTC1 PARN NF1 RERE CRYZ DAPP1 CASP9 TLR6 LIMD1 MILR1 PPME1 DRC9 IFI44 DCP1B MED31 GPCPD1 VPS45 TNFSF8 LRIF1 POLR3K VIPAS39 EXOSC8 NUP43 SLC25A17 PCED1B APOBEC3C TTI1 HACD4 ORC3 POLR2K TRIM55 SWT1 BRCA1 RNF214 DHDDS USP54 SYNJ2BP OCIAD1 COQ10A LAMA2 RUSF1 CNNM2 IFIT1 SENP8 PACRGL RCBTB2 EMC2 TCEANC CARD8 EHBP1

Column: 41408_2018_53_MOESM2_ESM.docx-0-Gene_Name_2
Caption: two groups that appeared to be gradually modulated in the four quartiles (Supplementary Table **S1**)  Supplementary Table S1
Genes (178): UGDH KRIT1 ATP6V1E1 JMJD8 ADAT1 AMT SLC25A11 ODF2L ZNF75A S100PBP MTNAP1 NME6 GOLGA5 OAS2 BLNK COX15 ZNF37A SS18L1 OSBPL10 DET1 ZMYM4 DUSP22 MRPS31 CSGALNACT1 DNAJA3 BMP2K IRF2 LIG3 EBAG9 OSGEPL1 NDUFAF7 AAAS SYK IPO13 NOL12 VPS35 DUS2 SIRAL1 MPV17L2 GPAM ZMYND8 POLA2 DFFB ACACB HERC6 RPP38 HEMK1 AKTIP MTOR EXOSC10 NFXL1 RAB28 PIGV C2CD5 HPS4 CEP97 P2RX4 LDLRAP1 PRR14L MAP3K13 ABHD18 FICD TK2 PIP5K1B ZNF25 MINPP1 PRPF8 USP6NL GIT2 ANAPC7 ORAI2 ROCK2 NUDT7 KLHDC1 TTC27 POLE CDKL5 ELP3 ZCCHC17 ZNF518A ATP7A KIZ FIG4 PTER H4C6 ACAD10 WASHC3 SZT2 SASH3 XBP1 PMS1 ZNF780A HMG20A UBE3B NUDT6 FMNL3 ANKEF1 ZNF646 DUSP6 UFL1 SF3B3 EARS2 TRIT1 SGMS1 THOC5 SLC60A2 LIPT1 WBP2 RBFOX2 NBN SCNN1B NEK1 PEX3 PANK4 EYA3 COQ2 RAD50 OAS1 N4BP1 MACC1 WDHD1 LIN54 ALDH5A1 RBL1 FOXRED2 TAF6L NAA40 BBS2 ATP6V0A1 SP140L CNOT1 IFI6 REEP3 PLCG1 SYNRG ZNF721 TFEC SNAPC1 DDB2 NEK8 ERLIN1 KLHL27 GALK2 GATD1 SMC2 AMPD1 CBR4 BCL2L13 MSL3 TRIP11 DOCK7 FAM185A APOBEC3D BTN3A3 C17orf75 CCDC110 REV1 DGLUCY ORC4 NSUN4 NOC3L GOLPH3L SNRNP40 BLZF1 ACIN1 CCDC82 ZNF143 SASS6 NEMP2 MRTFB TMEM135 INVS LRRCC1 SHPK CHTF8 KIF18A FCHSD2 ANKRD26
